Source: Rummagene, which extracts columns of genes from supplementary tables. Genes are given as human symbols even where the study used another organism, and not in the table's order.

Genes (7): CLDN5, GNGT2, NR2E1, PAX6, PCP2, PDE6H, PITX3
Column: 41434_2021_Article_227.nxml--Gene
Caption: The bioinformatics designs for MiniPromoters that were “Unaltered” (Table **1**)  Summary of MiniPromoters characterized in rAAV9 Ple#-intron-EmGFP-WPREPCP2GNGT2PDE6HPITX3CLDN5NR2E1PAX6

Paper: PMC8222000
